Gene lists read by software from the paper's tables and supplementary files (Rummagene). Names were converted to human gene symbols, whatever the organism studied; row order is not kept.

Genes (5): AKT1, BRCA1, FAS, MET, VEGFA
Column: main.nxml-Table_2-Gene_symbol

Paper: PMC11650291
